Paper: PMC4242595
Gene lists read by software from the paper's tables and supplementary files (Rummagene). Names were converted to human gene symbols, whatever the organism studied; row order is not kept.

Column: 12885_2014_5011_MOESM1_ESM.xls-Table_S2-Unnamed_1
Caption: Written informed consents were obtained from all the **1**  Additional file 1: Table S1: Clinical information of patients in the discovery screen. Table S2. Primers for qPCR validation. Table S3. Summary of sequencing and genome mapping Information. Table S4. Full list of differentially expressed genes. Table S5. Results of pathway enrichment of significantly differentially expressed genes. Table S6. Clinical information of patients in the validation screen. (XLS 2 MB)
Genes (10): ALB ALDH2 BCL2 BRAF CCNE1 CCNE2 PER1 SLC6A19 SLC7A9 SMAD3

Column: 12885_2014_Article_5011.pdf-3-Normal
Genes (10): ALDH2 ANKRD1 CCNE1 CDKN1C DSPP HSPE1 SKI SMAD3 SMAD4 TGIF2

Column: 12885_2014_Article_5011.pdf-3-Tumor
Genes (5): CTDSPL DLX1 MIA2 SMAD3 TFE3
